Paper: PMC12534504 (part 1 of 3)
Gene lists read by software from the paper's tables and supplementary files (Rummagene). Names were converted to human gene symbols, whatever the organism studied; row order is not kept.

Column: 41598_2025_20489_MOESM1_ESM.pdf-300-UBE2C
Genes (26): CNNM1 CALB2 CT45A3 EFEMP1 FAM24A SPATA19 SCNN1A RGS13 BSX INSL3 LMO1 SLC30A8 PSMD4 SLC50A1 TMEM81 TTLL2 ANO10 DIS3L2 TBL1Y LAS1L SLC2A14 BRD9 VHLL MTMR14 TBATA CCDC102B

Column: 41598_2025_20489_MOESM1_ESM.pdf-301-HES3
Genes (28): PDK1 STX17 COL2A1 FICD SUMF2 PINX1 LYNX1 KRTAP3-2 FUT6 STN1 DCPH1 RGS7 ACOX2 MTCL3 EIF3H ERLEC1 TMEM9B TAMM41 HES1 ACTA1 KCNJ5 PSD ASCL3 MLC1 QPCTL CMIP NBPF6 SLC29A1

Column: 41598_2025_20489_MOESM1_ESM.pdf-302-SLC13A4
Genes (23): SPMAP2 LITAF KLHDC9 EIF4E ANGPTL4 AIF1L EMILIN1 BAG1 MT1B FASTKD3 KLK12 CLCN5 SERPINB1 SET OR13D1 HDAC9 IFNK HOXC4 E2F5 JPH4 EXD3 FAM167A CER1

Column: 41598_2025_20489_MOESM1_ESM.pdf-303-LYPD3
Genes (30): PRR23C KRT81 BMP10 LIPN SETD3 CYP1A1 CCDC120 LIG3 OR4C12 SP5 ADTRP STAT5A PROX2 MAN2B2 USP13 MUC15 OR2D3 RNF207 PRKAG3 TARDBP FBXO42 OR2M7 TTC27 RNASE8 NETO2 DYTN CCN5 OR5M10 SLCO1B1 KRTAP5-1

Column: 41598_2025_20489_MOESM1_ESM.pdf-304-NPBWR2
Genes (23): KCNV1 CERS4 OR5D16 OR1G1 THUMPD2 ALKBH5 SLC2A2 FRG2B DAZ1 LAMB4 PHLDA1 ZNF239 INTS5 OR52N1 NLK CCDC183 REG3A TTLL8 SPATA16 BCKDHA OR1D2 APCDD1 DSPP

Column: 41598_2025_20489_MOESM1_ESM.pdf-305-DPYSL4
Genes (29): SPACA7 AADAT CACNA1E ATXN7L3 RFX2 OPN4 HOXC11 SERPINB7 OR4C46 CFAP263 RAB3B TWIST1 PRMT8 SLC9A1 PLET1 ST18 MZT1 MSH2 LCE5A ATP2B3 OR8D4 SST H2BW1 METTL6 GPT C8A ST3GAL1 OR51B5 RPL9

Column: 41598_2025_20489_MOESM1_ESM.pdf-306-CRYM
Genes (31): ASF1A DPH3 OR8D1 HSD17B6 PRR30 KCTD2 CHN2 GPR15 HPN NNT TRAF5 LINGO1 ANXA8L1 CXorf51A MTA3 GPR151 C7orf57 LEFTY1 ZFP42 CNTLN OLA1 PHF20L1 SPESP1 PSMB11 SLC8B1 L1TD1 KCNA7 EFCAB11 CCER1 GTF2A1L DPEP1

Column: 41598_2025_20489_MOESM1_ESM.pdf-307-MT1L
Genes (25): KRT27 AKR7L ZNF512B OR52E4 INS PYROXD2 ZNF746 BRCA2 TAS2R20 RHBDL1 NCKAP5L FOXA3 IFITM5 CT45A1 PPFIA1 TUSC1 CEP57L1 CDKL2 RPL18 GDNF GANAB ESX1 MAP2K7 MAP3K12 SPINK14

Column: 41598_2025_20489_MOESM1_ESM.pdf-308-ABCA2
Genes (23): ZIC5 SMG7 EFCAB5 SCN10A TAS1R1 SKIDA1 SPDYA PLVAP SH2D3A IRGC GABBR1 NANOG KCNJ6 TMEM225 CFAP96 ELAC2 AKR1C2 KCTD11 HCRTR1 FRMD1 INTS6L SPAG11B ALDH3A2

Column: 41598_2025_20489_MOESM1_ESM.pdf-309-SEPT7L
Genes (29): NR2E1 SLC5A8 TRPV3 OR2F2 TMEM174 ENTPD2 OR2G2 VPS8 PILRB GUCY2D SIX2 BAZ1A GRTP1 CELF4 MSI2 PLEKHD1 PBX3 PRR32 AMER2 NFIL3 PACS2 CUL2 BPGM RPAP3 ADGRF3 CAMK2A NPPA C2orf78 HOXC9

Column: 41598_2025_20489_MOESM1_ESM.pdf-310-SLFN5
Genes (23): OR52M1 OR51B4 ZBTB45 LHFPL4 FAM217A PCBP3 MUSTN1 ART4 CTPS2 SCAMP4 TEC POLG GPX7 DMXL2 ATCAY ERMARD CLEC2A TRIM61 GADD45G CAMTA1 RANBP17 ATP6V1E2 TCEANC

Column: 41598_2025_20489_MOESM1_ESM.pdf-311-IFRD1
Genes (29): OR10H2 CCDC157 SLC66A3 SARM1 SRGAP3 ST3GAL6 SERPINF2 SNX5 PLEKHA8 DMPK NME6 CHRNA6 TXNDC15 GOLGA6D THRSP LMO3 SCGB1D1 TMEM278 KLK1 CNKSR3 C4A PPP3R1 PGBDF SLC6A20 CELF2 RFX4 PRKAG2 OIT3 THYN1

Column: 41598_2025_20489_MOESM1_ESM.pdf-312-ADAM29
Genes (28): SULT4A1 SOD3 THOC1 LARGE1 PDGFB DDX43 NELFA CD55 PREX1 ZNF750 OR6Y1 OTOL1 SLC25A6 CNOT9 C3orf18 NUP62CL HAVCR1 OR10G8 BCAS1 PIGC SEPTIN14 MOB1A NOLC1 OR13F1 PTGS1 CCM2L C10orf105 GALNT12

Column: 41598_2025_20489_MOESM1_ESM.pdf-313-GPX6
Genes (25): ACE2 BTNL2 PRR5L GPX3 HOXC12 VXN ARL4D CPM UPF3A ZNF200 OR3A1 HAPLN4 ITIH6 ZNF517 SLITRK2 PCDHB2 HOXC8 DIAPH1 CTSK SNX32 PON3 CHAT XG R3HCC1 GDPGP1

Column: 41598_2025_20489_MOESM1_ESM.pdf-314-FOXP4
Genes (29): GJC2 MAS1 ZNF233 FAM222B KIF7 MS4A13 GNB3 PLEC IGSF1 CCDC163 CHST10 DCAF7 COL4A3 DPPA5 LHX5 APOA4 COLQ SPATA45 GPC1 CLBA1 HMGN5 UTS2B SVOPL COPS3 SPINK7 ERCC2 SBNO2 EID3 NAPG

Column: 41598_2025_20489_MOESM1_ESM.pdf-315-SEMA4A
Genes (27): DNAJC14 EFNA3 CLIP3 AMPH MAGED4 RHOXF1 SRPK3 TRIM49D2 PRAMEF1 KRTAP5-9 TMEM268 GABRR2 CWF19L1 CLRN1 PTPRA RTP2 ZNF789 KCNK17 GABARAP MNS1 CARD8 GJB3 ERICH5 CYP46A1 OR2T3 C17orf100 HBA2

Column: 41598_2025_20489_MOESM1_ESM.pdf-316-HNRNPU
Genes (27): SHOX CYB5R1 ANKRD7 PGF OR51B2 USP29 KRTAP5-5 CLRN3 EQTN SORBS3 OR2M5 HK1 SYCE1 PHF21B YWHAQ ANO5 TMX1 SPACA9 SYCP3 IQCF3 NRCAM DPH6 D2HGDH ZCWPW1 RILPL2 FBXO15 TMED10

Column: 41598_2025_20489_MOESM1_ESM.pdf-317-VN1R2
Genes (29): ASB16 OSTM1 GPR135 NKX2-2 SSMEM1 CEP128 POLR3GL MOXD1 IGSF21 PLEKHS1 TRIM71 OR6Q1 CCDC7 GBA2 SLC12A4 LYLDT1 LRIT1 OR4K14 RPL24 SLC25A32 SLC30A2 POMZP3 PRAMEF2 NUTM2F ABCB11 PPP1R42 OSTN SPANXN1 FMNL2

Column: 41598_2025_20489_MOESM1_ESM.pdf-318-TRIM48
Genes (28): WIZ DEFB129 GNAT3 MROH7 OR10V1 C17orf58 HTRA3 APOD BCL2L13 AMH MADD EBPL ASH2L FCHSD2 APMAP HBG1 NKPD1 XPNPEP2 GNS TMSB15A FNDC11 FABP2 UNC5A DTNB COPS8 HES7 LUC7L G6PC1

Column: 41598_2025_20489_MOESM1_ESM.pdf-319-NAALADL
Genes (25): PTPN20 CFAP52 NOL4L BHLHE23 H3-3A PYDC2 FHAD1 HEPHL1 PAIP1 AGTR1 SLC16A14 PIK3R2 CDH9 OR10G4 CNMD EPHA1 CD160 TAS2R42 GPRIN3 CCDC61 SDK1 TEKT1 CAMK2D TBC1D2 CTCFL

Column: 41598_2025_20489_MOESM1_ESM.pdf-320-TM4SF1
Genes (27): PLG GET1 NSG2 CYP51A1 KRT23 DEFB118 RXYLT1 MINDY1 TMEM273 PAICS TEX2 RFPL4A HBM CHRNG MEP1B NUP42 KCNE4 IL34 CRISP2 PPOX KDM5C MORN1 TAAR9 OR5L1 ATP4A FBL EIF1AY

Column: 41598_2025_20489_MOESM1_ESM.pdf-321-TMEM18
Genes (26): FARS2 WDR33 ACSF2 EVX2 PHF23 CACNA1F RAMP2 FMO1 CCIN FTMT ST6GAL1 KLC1 GNAI3 ASIC1 CXCL1 ENPP2 CARTPT FGFR4 PPM1D ODF1 PKIB PLSCR5 JAK2 RFPL3 DENND10 SPNS2

Column: 41598_2025_20489_MOESM1_ESM.pdf-322-ZNF48
Genes (28): OR2M3 PDCD2 MC5R CCDC89 POC5 CNTNAP2 HPGDS C1QTNF1 OR9K2 STRAP REC114 OR10Q1 ZNF696 DEPP1 VCPKMT SEMA6B CNBP STX18 PDLIM4 LRRIQ3 AKR1E2 PRAMEF1 A4GNT TIAL1 ANP32A SSR1 INVS TFB1M

Column: 41598_2025_20489_MOESM1_ESM.pdf-323-NDST4
Genes (25): MTFR1 RNASE9 C1QTNF8 TAOK2 C1orf87 LMAN2L P2RY13 RHOXF2B OR1L1 TDRD6 DDI1 GRIA2 S100A1 C14orf93 NFASC SIPA1L1 PRCD SEMA3F ABCC2 AEBP1 LIAT1 B4GALT3 MRTFA ADCY8 YWHAG

Column: 41598_2025_20489_MOESM1_ESM.pdf-324-MTL5
Genes (26): ADRA2B MRAS CDC16 SOX11 HAS1 TTI2 CES2 ZCCHC8 SYCP1 CECR2 SLC25A2 ACSS3 SLC17A1 SAA1 ALPL CXCL17 EXOC3 PRTN3 CLVS1 DYRK3 TSPAN19 OR6K6 FKBP1B C20orf173 PCSK4 KCNH7

Column: 41598_2025_20489_MOESM1_ESM.pdf-325-SLC36A1
Genes (29): ADCY9 MRO WDSUB1 CDH3 EPS8L3 GALNT9 PSG4 HAT1 POU3F4 ASAP2 IQCF1 MFRP OR2G6 LY6G5C SEMA3A POLR3H PRR18 ZCCHC12 RASD2 CFAP97D1 C12orf43 R3HCC1L KANSL2 CXCL14 OSGIN2 SCUBE3 SPRYD7 MST1 CLEC11A

Column: 41598_2025_20489_MOESM1_ESM.pdf-326-GSC2
Genes (27): IRF2BPL CRIP2 OR4D10 HSPA12A GABRR3 WDR81 PLEKHG7 ARID3C SLC45A4 RDH5 VAT1L DSE DSCAM KYAT1 TMEM163 SPATA22 VPS37C FAM120A FAM177B ELSPBP1 PPM1E ACTL7A C1orf74 ASB13 ATOH1 BUD13 RAB8B

Column: 41598_2025_20489_MOESM1_ESM.pdf-327-R3HDML
Genes (27): C5AR2 TARS3 CACNA2D2 DBN1 ECD VSIG8 SPA17 CDHR1 AGAP6 CCDC13 CDC42SE2 TAS2R39 VWC2L RIPK1 PRAMEF4 OR7D4 LRP10 TMEM64 SNPH CHTOP CYTH2 SDC3 CLDN2 ELP4 OXGR1 SDR42E1 WIPF3

Column: 41598_2025_20489_MOESM1_ESM.pdf-328-11-Mar
Genes (27): EYA1 USP32 ATXN10 HOXD13 SLC43A1 ATP2B2 AQP10 PEX5L MBIP SGPP1 DKK1 SSX2IP FOXG1 PLA2G2C CD1E HDAC2 ARHGAP1 PIWIL1 FANCD2OS PAX2 NOMO2 PLA2G5 OR1E1 FAM3C SLC9B1 SIK1 GLG1

Column: 41598_2025_20489_MOESM1_ESM.pdf-329-C17orf47
Genes (23): TIGD7 PSPC1 DUSP10 PJA1 QDPR LRRC2 MTSS2 CD300LD PLEKHF2 GRAPL COL6A2 OR14J1 SMC6 NANOS3 GABRE IFNA5 LINGO4 MICU1 CXCL3 LARP4B UGT2B10 CORO6 PYY

Column: 41598_2025_20489_MOESM1_ESM.pdf-330-LOC54147
Genes (24): SLC4A3 DLX6 SEMG1 ZNF488 MOV10L1 KCNG1 ARHGAP8 ZNF536 CNPY1 HTN1 SEC14L3 HILPDA MROH8 POLM CYREN SLC10A2 FCN2 ISX HPCAL4 BICDL2 EFCAB3 CITED1 ZNF404 CYB5R3

Column: 41598_2025_20489_MOESM1_ESM.pdf-331-LOC44104
Genes (26): NOBOX PPT1 DHX36 CEPT1 ACER3 SLC25A25 OR51I2 DNAL4 PRAMEF2 ARHGDIB MUC5B EFCC1 PCDHA7 OR2L2 AVP RPS6KC1 AP4M1 CCND2 HOXB3 PAQR8 HHATL NSUN3 NSD2 TLE4 FRA10AC1 FGF11

Column: 41598_2025_20489_MOESM1_ESM.pdf-332-HSDL1
Genes (27): EPHB6 KCTD14 CCDC74B GSTT1 GOLGA2 NR4A2 TMCO1 SPSB3 RAB2A PHF21A RBFA MROH9 MOG CDRT15 BRD2 OMP ARX TSPAN16 LRIF1 POGLUT1 CLEC3B ZNF541 PPHLN1 TUBA1A RPS2 AFG1L KRTAP5-2

Column: 41598_2025_20489_MOESM1_ESM.pdf-333-C15orf40
Genes (29): CGREF1 CTAGE4 IQCF5 ABCC12 WBP11 FGL1 NONO HTN3 EVA1A KCNT1 ADRB3 OOSP2 AMTN SGCA CDC27 VMAC L3MBTL4 LRRC8D ZNF251 ARID5A DYNLRB2 SLC13A1 GIP TRNP1 CYP3A43 UBQLN4 UVRAG SHH PSG5

Column: 41598_2025_20489_MOESM1_ESM.pdf-334-ILF3
Genes (27): AMT BICRA PCDHB1 PRNP GOLGA6A CNTD1 PRR21 NXN ADRA1B GLS2 ARMC8 ZNF157 SNORC PI4KB POLB DCTN1 TM4SF4 HSD11B1L PRM1 SAP130 KCNK10 UMOD RIOK1 RBP3 SRD5A1 RGS21 DMC1

Column: 41598_2025_20489_MOESM1_ESM.pdf-335-AQP2
Genes (23): ECE1 MED12L IZUMO2 OR2T2 SHISA9 MGAT4C SEMA4C TADA2A DYNLT3 SPIN2A OR11H4 ESF1 EGLN3 SDC2 STAT6 CPSF2 ABCA5 LONRF3 POM121L2 CLPS OR10G9 BRAP THRA

Column: 41598_2025_20489_MOESM1_ESM.pdf-336-C2orf76
Genes (27): CST8 DNAJC5G SH2D7 KANK3 PLXNA2 CCDC74A CFAP65 ILDR1 SLITRK2 CCDC169 WNT5B UPF2 GRIA1 CA2 SCIN UTP23 SERPINE3 GRIK5 ZNF839 SUSD3 GFPT2 PGA4 OR1N1 OR5B2 TPSG1 GPR162 OR2C3

Column: 41598_2025_20489_MOESM1_ESM.pdf-337-LOC10013
Genes (28): DRAM2 ACTR6 GJB5 RPL35A CFAP100 SIDT1 EVX1 GSTP1 RNASE11 FBXL12 CENPL LBH ALAS2 LYZL4 LRRC8E REDIC1 OR8I2 C12orf71 LIF GAPDHS ZNF232 CLEC1A AGAP4 POM121L2 NPEPPS ODF2 MTMR4 CXCL5

Column: 41598_2025_20489_MOESM1_ESM.pdf-338-C8orf45
Genes (28): C18orf54 KRT9 RWDD3 EFNB1 AP3M2 HAP1 NR1H4 C16orf78 KRTAP2-2 MYO16 SLC36A3 RALGDS CHRNE OR13C8 SELENOV ABCD4 PDE7A HEBP1 DUSP7 MCCC2 PPP1R3G CRP SCO1 ZNF679 NCS1 GGT7 BPI LOXL4

Column: 41598_2025_20489_MOESM1_ESM.pdf-339-RBPJ
Genes (28): RNASE13 HECW1 OR9G4 INTS1 KRT6C AVPR1B AKR1C1 SLC26A1 TGM6 OR1L6 CFI DEK WNK2 PPBP FRAT1 S100A2 FGF4 IDH1 TAF3 INTS7 ZNRF3 KRTAP5-1 PRSS23 SHC1 B3GALT2 ANXA5 PHACTR3 SIX1

Column: 41598_2025_20489_MOESM1_ESM.pdf-340-LEMD1
Genes (28): FIZ1 KHSRP ZDHHC14 NUP107 MORC1 F7 CCL21 INTS14 OR52R1 HAS2 FDCSP SGPL1 NRAS SELENOI SIAH1 SPP2 ASAP1 GPR137C CWH43 DEFB123 FAM124A ZAR1 FAM47C NMUR2 GNB4 GGCX ESR1 F11R

Column: 41598_2025_20489_MOESM1_ESM.pdf-341-C2CD4A
Genes (22): TPSD1 FANCF FOXD4L5 TBPL1 ZNF786 RPS9 C2CD4B POTEA ZBTB2 MAS1L UBTFL1 SLC46A2 MTSS1 PAQR5 TNFAIP6 GLIPR1L1 GRIK3 GABPB1 CUL7 USP1 GOLGA6B XRCC2

Column: 41598_2025_20489_MOESM1_ESM.pdf-342-RPL23AP7
Genes (27): THBS3 SRI LCN9 TEX26 CDHR3 TRIM9 SETD4 ALLC PFKM TFRC XAGE5 OR2T27 CLTRN PATE3 CCDC33 LMO4 CFAP77 TTC31 SLX4 SH3GL2 RBP7 YTHDF2 GADD45A FAM110D RAB3D SERPINA1 KIF24

Column: 41598_2025_20489_MOESM1_ESM.pdf-343-NCOA7
Genes (31): HOXC6 PCDH15 GABRQ TTL ABHD10 TXNRD2 ADAM2 SIRAL1 LTF EIF5A2 DFFB EML4 EIF4A2 SLC24A3 NBN EREG GRIA3 FAM89A DPH5 CCDC40 PTPRR CATSPER1 OR4X2 HOXA1 CDYL KCNK16 CYP26C1 HELT ARPP21 OR6B1 PRIMA1

Column: 41598_2025_20489_MOESM1_ESM.pdf-344-DIRAS1
Genes (21): CAP1 SZT2 TP53I11 CYP4V2 CCDC27 FAM174B DTX1 SLC45A3 AMY2A ELOVL4 PCGF2 CGN HNRNPR CAPRIN2 SLC7A6 HIBCH CWC27 SEC62 SPATA3 BCAM ISM2

Column: 41598_2025_20489_MOESM1_ESM.pdf-345-MMP14
Genes (31): EEF1AKMT2 CRIP3 GSE1 CCAR1 FAM186B WDR1 CBLC DBX1 RGS2 RRM2B OR4C11 ZC3H11D IGLON5 PIRT IVD PCBD2 OR9A4 SFXN2 VGLL2 CHRM1 KCNC2 OR9A2 PNRC2 GRID2IP ACTC1 OR5H2 POFUT2 GPR101 LTC4S RPL10 SPINT3

Column: 41598_2025_20489_MOESM1_ESM.pdf-346-KCNJ8
Genes (32): SENP2 OFD1 UCMA RPL21 RTP1 BMP6 PCNT OVOL2 ZCCHC7 TAS2R7 SLC10A4 RASL10B LAD1 RBM22 OR10H3 SLC27A1 LRRC30 CFHR2 TMCO4 GTF3C1 NPTN DNAAF8 CYP4F12 CYB5A CABS1 PIGB MORF4L1 ZNF337 ZBTB42 EPHB3 AKAP5 FAXC

Column: 41598_2025_20489_MOESM1_ESM.pdf-347-TCTN3
Genes (30): OMG PNRC1 ST8SIA1 SCGB1D2 PON2 PARP8 TRIM6 PLGLB2 HLTF KDM4D UBAP1 AP2A2 NOX3 ARR3 CFAP161 OVGP1 PITPNB CSF3 TTYH2 RSPO1 MLLT3 TLE1 RIC3 CACNG7 PLA2G4A BAG3 SDHAF4 MAEL HAUS4 PRH1

Column: 41598_2025_20489_MOESM1_ESM.pdf-348-GAL3ST1
Genes (26): FUT2 CRACD BCAP29 TTLL12 SERPINB3 DZIP1L PLPPR3 MAEA DMP1 EFNA4 MAL2 NIPSNAP3B AIG1 INTS2 SLC6A5 MAGEC3 AKR7A3 PMP22 EVL PLPP4 NR2E3 RPS11 LANCL3 STPG2 ACIN1 OR13C2

Column: 41598_2025_20489_MOESM1_ESM.pdf-349-EBF4
Genes (26): AMACR CFL2 SNX31 SPACA5 CLEC17A UBA6 REM1 ZNF57 AP4S1 NUP88 SLC52A3 NUP210L OR13H1 COX11 POTEH SCAF4 ACSM1 IGFALS RNF44 DMWD BZW1 CCZ1B CFAP61 TPRG1L JAZF1 GPX2

Column: 41598_2025_20489_MOESM1_ESM.pdf-350-CDC42
Genes (26): FBLL1 ALG11 PAGE3 RBP2 DEFA6 REG1A SOX15 TULP2 CHST14 RPS10 RPRM PCDH8 TEKT3 TMCC3 TRA2A CDC42EP5 JAG2 DEFB125 ANO8 GLDN TMEM71 XDH TMEM240 ACSL4 NAA50 OR3A2

Column: 41598_2025_20489_MOESM1_ESM.pdf-351-CHRND
Genes (26): TMEM17 RGL3 OR5J2 CS ZNF354A CYP4F2 POLR3G UBAP2L SERPINB1 THNSL1 GPBP1 TAB1 RAB12 AKAP8 C22orf31 GLIS1 PRSS8 OR51D1 REP15 PIGR ALDH2 C10orf71 TOMM7 UBE2D1 UBE3D LCE1B

Column: 41598_2025_20489_MOESM1_ESM.pdf-352-FANCC
Genes (30): AADACL2 TMEM91 LIPT1 ACCS XPO1 MAFF GSTM3 MYOZ1 RIOK2 TRIM51 NUDT6 DFFA IGFBP5 ALDH4A1 ALB ZNF275 COG2 ASB17 KBTBD13 TMEM127 FXR1 ANKRD49 GAP43 RFPL1 TRIM46 EPB41 GJB4 SBDS TMEM50B ASB9

Column: 41598_2025_20489_MOESM1_ESM.pdf-353-FERD3L
Genes (25): FBXL19 ZNF174 SLC46A1 DIRAS2 FGD3 UGT2B4 SYT3 CXCL6 C1QL2 DLK1 SMC1A ICA1L E2F3 ZGRF1 SRR RNF222 PRLHR SEZ6L UGP2 STK35 FABP9 TRAPPC6B TRIM39 SCUBE1 NSRP1

Column: 41598_2025_20489_MOESM1_ESM.pdf-354-GRM8
Genes (24): TRAPPC2 LMNTD1 CPXM2 COL7A1 B3GNT3 ABHD12B ALKBH1 CCKBR PLA2G4E MRC2 NOX4 GRM2 PYGO2 DUXA ABHD14B RINT1 GJB2 GPR62 TCEAL1 PNMA1 JADE2 DDX42 ZNF572 RNLS

Column: 41598_2025_20489_MOESM1_ESM.pdf-355-PRH2
Genes (26): SLC39A6 KLK15 ZNF433 ADAMTS4 FOXD4 ESPN HEATR4 SCRN1 LRRC27 FAM81B ZNF705A TM7SF3 MON1B HIPK4 GPRC5A DAP3 ATP5F1A PHETA2 KCNN3 GUCY2C LRRK2 SLC30A10 CLDN17 TPM2 BIK MAP10

Column: 41598_2025_20489_MOESM1_ESM.pdf-356-CRAT
Genes (29): MSGN1 ADAM32 LINS1 BMP2 ZNF682 UBE2J1 TEX55 OR1B1 KRT222 UBE2U RBM8A F2 MYH13 PDE6A SLC1A2 BCR NCOA3 SLC25A23 GLB1L RTN4 SMAGP ZNF326 NRG2 SEC14L5 SEC14L1 POTEM CD151 CA6 VEGFA

Column: 41598_2025_20489_MOESM1_ESM.pdf-357-MYCBP
Genes (27): CHMP7 NYAP1 SLC15A4 SIAH3 IFT74 GATA2 ASTN2 DNAJB8 HP ZNF526 TMEM119 CDK20 VMA21 TBC1D25 CFHR3 NPHS2 ATAT1 KLF2 CNOT1 ETS2 PGLYRP1 EPHA2 LY6G6D CCL28 SLC41A3 GPR34 ACSM2A

Column: 41598_2025_20489_MOESM1_ESM.pdf-358-TNPO2
Genes (26): RP1 BLMH AVIL MORC4 C17orf78 ZNF212 WDR88 SLC6A2 RCAN1 MYOZ2 EDC3 BCL2L10 OTULIN CHAD TMEM88 DOK4 SRRM3 MLH1 LAMA1 HOXD3 MDM2 GGPS1 CCNO ZC3H10 NPR3 ASPNAT

Column: 41598_2025_20489_MOESM1_ESM.pdf-359-C3orf52
Genes (29): RAB31 GSG1L PPP1R36 SLC5A7 TSNAX CCDC138 PGM3 MORN4 CEP15 BAG2 GLRA1 TRAM1 UBAP2 ZNF226 RNF145 RGR RNF113B MTRR PAQR9 FAM53B STPG1 PFKFB3 ADPRHL1 BHLHE22 NTS C10orf88 RIOX2 RNF24 FOXL2NB

Column: 41598_2025_20489_MOESM1_ESM.pdf-360-OR1J4
Genes (27): RAB21 CEP41 AGA ABCC6 AZI2 TXLNB C2orf66 RPL11 PARM1 MTDH VEGFD SLC3A1 GPR52 RPS17 KCNC1 FRMD7 ADRB1 CCNJ COL6A1 TEAD2 LAMC3 GABRA5 AMD1 USO1 PABIR2 NOX5 MYBBP1A

Column: 41598_2025_20489_MOESM1_ESM.pdf-361-GPHN
Genes (25): INSC TYW5 PPID FAM151B ADAM7 HSD3B1 RUFY1 DDX10 POU2F3 CASTOR1 SLC7A8 DLG3 RAB30 ACAT1 FAM91A1 CX3CL1 DTD2 FAM204A OR2A5 NKX1-2 EMILIN3 RBM24 DYNLT2 GPD2 DDB1

Column: 41598_2025_20489_MOESM1_ESM.pdf-362-FAM21B
Genes (28): WDFY1 TEX12 SYT6 TOP1 L3MBTL1 GGN TAS2R46 SUSD1 OR52B2 KCNJ9 DNAAF5 SPSB1 FBXO32 NYNRIN FAF2 LHFPL7 TERB2 SPATA21 SLC7A4 NTF3 NKAIN4 LY6G6C SPTBN5 COL4A2 FAM107B BEX5 COL5A3 PCDHA4

Column: 41598_2025_20489_MOESM1_ESM.pdf-363-CCT6B
Genes (29): PTK2 SOX1 CRIPT RPSA2 TAL2 RIMS1 OR6T1 SMCO3 PPP1R3A PEX6 RGPD8 RFX1 ZNF586 SEPTIN4 ODAD2 PPT2 DRC2 PROP1 CDC5L ANKRD44 ING2 KRT71 SERPINB8 SLC9A2 PTGDR2 PRUNE2 SH3BP5L GOLGA7 FAM228A

Column: 41598_2025_20489_MOESM1_ESM.pdf-364-CA10
Genes (26): LENEP SERP2 MMP3 FETUB B3GALT5 KRTAP4-8 ADAT2 KRABD3 HMGA2 ARLN HIVEP3 LRRC8C TCTN1 PRKACB INSL5 MZF1 ZNF385B KNOP1 MPPE1 RIPK4 C2CD2 CARD10 MRPS31 AGBL5 KIAA1755 ART1

Column: 41598_2025_20489_MOESM1_ESM.pdf-365-C21orf99
Genes (27): AFMID RPS7 PPAT SPDYE2 KPNA1 SH3BP2 ZNF814 KLHL38 WDR70 OR1K1 CERS3 ECSCR OR5H6 EML6 RPRML MRGPRE IFNAR1 NCOA5 COPB1 CDIN1 FBLN2 CAV3 ESRRB FAM110C GCNT2 KIF9 HDAC5

Column: 41598_2025_20489_MOESM1_ESM.pdf-366-TPSB2
Genes (28): CAPN2 ABCA3 ABCC1 UNC80 SLC28A2 TPH2 OR6C76 PRSS48 HSPA1L ABTB3 FNBP1 PREP ACSBG1 CD164L2 PHF7 CDNF CCDC62 TCFL5 LURAP1L NPBWR1 OR8B8 CITED4 KLK10 FAM120C CELSR2 PIK3R3 PIP NOVA1

Column: 41598_2025_20489_MOESM1_ESM.pdf-367-OR1L4
Genes (26): ENAM TMC1 ANXA13 DUOX1 BRMS1L PAK2 PPIG ATG10 RCL1 MRGPRF LAMP1 TCIM GALNT2 TMEM116 OR5T2 ZNF563 NWD1 SYT11 ZC2HC1B MYL9 LPIN2 USHBP1 CPOX MYO1H ESYT3 LFNG

Column: 41598_2025_20489_MOESM1_ESM.pdf-368-CC2D2B
Genes (27): SIRAL2 ATMIN BMAL2 RPS13 PRM2 OAZ3 FAM9B COQ8A RPL41 ANGPTL3 CCNB3 C16orf46 CXorf58 OR1E2 DPRX GDF11 KCNC3 KCNH5 CLK2 STATH LYPD4 GANC ZNF71 APOF NEIL2 MOGAT1 CFAP68

Column: 41598_2025_20489_MOESM1_ESM.pdf-369-LOC41505
Genes (28): HIRA FGF19 ERICH1 SSTR4 WNT16 OR10A3 ACTN4 ANO3 LDAH LYSMD1 LONP2 CDKN2B MIMS1 MMP27 LPAR6 TMBIM6 LY75 MELTF SPON2 MPP4 NOVA2 PATE4 ICMT PDZD9 TTC21A GPN3 SYT8 ECHDC1

Column: 41598_2025_20489_MOESM1_ESM.pdf-370-GATA1
Genes (26): RAB5B JOSD1 PLA2G6 TIMP2 CDK17 TMPRSS3 CNBD1 LRRC75B ANGPT1 MRRF IFT38 IRAK4 RAB18 KCTD6 COMP KLK6 GSX2 EIF2S3 MCM3AP TOPBP1 OLFM3 RPS3 C2orf15 FAM47B COA7 MYH2

Column: 41598_2025_20489_MOESM1_ESM.pdf-371-ATP12A
Genes (30): UBTF KLK14 RPH3AL GRPR KCNH1 CERS2 RAB11A CEP170B GOSR1 GIT2 ORAI2 ITGA11 SLC16A8 HYKK CFTR LRRC4 MACO1 CMTM8 OR10H1 VPS26A TGIF1 MYO15B DCDC2B RPE65 OR10W1 SYNDIG1L SLC35F2 FGF3 SCGB3A2 ARMC9

Column: 41598_2025_20489_MOESM1_ESM.pdf-372-PLEKHA9
Genes (27): SRMS KCTD15 AARS2 MSS51 FERRY3 BEST3 REXO2 ID2 VPS39 FIRRM AHNAK2 OR52W1 GRID2 TMX4 TM6SF1 IL25 CHRD EPOR SAMD13 CLDND2 THADA USP6 ATP8A1 POU6F1 PSEN1 SLC22A10 CCDC110

Column: 41598_2025_20489_MOESM1_ESM.pdf-373-SNORA81
Genes (27): OR4P4 TAX1BP3 ZNF564 TEX261 TMEM263 ZNG1E SLC25A31 PPP1R15A STC1 DNAJC28 DUSP21 OSBPL10 OARD1 BAIAP3 C9orf72 CFAP91 EIF3C NFKBIZ ABITRAM PDCD7 MRPL19 CCDC90B TMC7 GJC3 NCSTN LCMT2 FZD5

Column: 41598_2025_20489_MOESM1_ESM.pdf-374-AFF3
Genes (27): NXNL1 CIMIP2B ANGPTL1 PCBP2 SCG2 PODNL1 B3GNT2 MBD6 TSPAN13 CFAP53 CCDC7 TFDP1 OR5C1 INSYN2A CBY1 IGFL4 RAB6B SEMG2 MTPAP OR4D6 CDRT4 OTOR APPBP2 CYP8B1 NSA2 DUSP28 TMEM196

Column: 41598_2025_20489_MOESM1_ESM.pdf-375-GJA5
Genes (31): TCHP SERPIND1 GNG2 POU2AF3 GLB1L3 CMTM3 ZBTB9 UTS2R ACP3 ZNF575 LAYN INPP5K TRIL OR2D2 TMEM131L RPS27 GP2 GK3 OR4D5 TMEM38B EEF1AKMT1 TECPR1 SMIM3 ACAA2 LMLN CIMIP1 PJVK LMOD3 RAB3IP BCDIN3D SSBP2

Column: 41598_2025_20489_MOESM1_ESM.pdf-376-MINK1
Genes (26): ZNF592 TLCD5 GNPAT PLEKHB2 COL9A1 RBM19 SAMD11 CHD1L PCDHGA8 TMBIM4 TBC1D20 DOCK11 PLCD1 KIAA0319 C20orf203 OTUD6B DCAKD PPARG AMPD1 MAP1A NCEH1 AMY1A B4GALT1 MTERF2 PIAS4 GPR45

Column: 41598_2025_20489_MOESM1_ESM.pdf-377-C3orf51
Genes (29): SUPT3H CCDC117 SPINK5 TMEM41B GPR149 UFSP2 LGR5 SOFU1 CRMP1 NPY1R ARL6IP6 IFT46 JCHAIN DNAJC12 ZMYND10 SMTN PHYHIP BTBD10 GALNTL5 CNGB3 NMNAT3 GRAMD4 PM20D1 VSNL1 OR5AK2 CLCC1 SLC9A8 ARMC1 GNMT

Column: 41598_2025_20489_MOESM1_ESM.pdf-378-RTN2
Genes (29): SAXO1 TK2 GARIN1A LGALS7 FAM181B PLPP7 APBB2 RHBDL3 FLII CREG2 BSN ZNF565 NPS C1QTNF9B LOXL1 CCDC9B CLEC14A PKNOX2 RAB41 AOPEP WIPI1 TUSC3 TMEM25 HMGB4 SMIM19 SKP2 SLC7A2 CYP17A1 CRIPTO

Column: 41598_2025_20489_MOESM1_ESM.pdf-379-VGLL1
Genes (30): INSYN1 DEFB132 FLVCR1 CMYA5 ACTR2 SLC16A4 STX2 RPL37 SHOC1 PIGG GPR87 MTA1 SLC2A11 CASQ1 ADGRD1 GABRG3 PABPC4 REG3G ENPP5 CDKN1C ZNF544 TMEM212 TRPV5 TPBG ABCA4 DIAPH2 ZFY CHN1 RNF148 AKAP3

Column: 41598_2025_20489_MOESM1_ESM.pdf-380-PRPF40A
Genes (27): FHL2 OR4C45 FAM181A OR2A14 PKN3 PHGR1 OPN1MW CDR2 CTAGE9 ANKFN1 EN2 FGFBP1 ANXA1 PTPN20 PGRMC2 SCGB2A2 TOMM70 CADM4 DUS4L GOLGA1 IFNE CHN2 PKD1L3 ASPDH LCN10 SGSM1 B3GNT6

Column: 41598_2025_20489_MOESM1_ESM.pdf-381-KIF5A
Genes (29): VIM C5orf22 TUBGCP5 POU1F1 DNAJC22 MYORG TRIM49 NEIL1 IYD ELAC1 ARMC3 ZNF30 EAF1 STK3 TTLL4 NKRF SCD5 KLF14 RPL23 ERICH3 AGTPBP1 FRMPD4 LRP5 KCNK1 OR5V1 PHACTR2 CFAP210 TSSK6 IQSEC3

Column: 41598_2025_20489_MOESM1_ESM.pdf-382-CSRNP1
Genes (28): SUOX PLEKHM1 ITPRIP VPS37B PAPSS2 THUMPD3 THOC5 KCNA5 ENPP4 USP27X SYTL2 LYRM4 CYSLTR1 PEBP4 ARSF ZNF518B ZNF648 NOS1 SLC12A1 ERF IQCN TEX44 DHRS7C ATP6V1A PLPP6 ZNF703 LGI1 RMP64

Column: 41598_2025_20489_MOESM1_ESM.pdf-383-TDGF3
Genes (26): CHD7 TOX3 RPLP0 SNAPC1 NOL4 REPS2 GABRA6 SYNPO2L OR10G7 BPHL UBIAD1 ITPR3 TDRD12 ADGRB1 RAB3C TMPRSS5 TCF3 RGS8 TPSAB1 WTAP TSPYL6 SLC1A6 BAZ1B SHTN1 HOMER2 DEFB119

Column: 41598_2025_20489_MOESM1_ESM.pdf-384-DPY19L2P
Genes (28): FAM86B1 ARHGEF4 MAP3K3 FAM216B SART3 GBF1 PRR4 TEKT2 LRRC26 MFSD6 OR10H5 NSUN6 DUSP1 PHRF1 KLHL10 PRICKLE4 OAZ2 NKX6-1 DMRTA1 SIX5 SALL3 DAB2 ATF6B MSTN WWP1 C16orf82 DENND2A MRPL35

Column: 41598_2025_20489_MOESM1_ESM.pdf-385-OR1C1
Genes (27): RUNX2 C11orf58 PCDHGB1 TUBB1 DEAF1 ABHD3 BTBD2 PGRMC1 KRT17 MEGF6 CDC37L1 NR6A1 ZNF772 POTEF DEFB108B TRMO MOB4 TCEAL5 ZCCHC10 POLR3C SERPINE1 NRBP2 CBLN1 ARHGEF25 MAPDA STT3A EGF

Column: 41598_2025_20489_MOESM1_ESM.pdf-386-C6orf103
Genes (30): CCR6 LYRM2 TMEM101 RNF175 ZNF410 BCL11A KCNA2 WFIKKN1 ZNF474 APOBEC2 ZDHHC1 CCNL1 FBXL20 OR1N2 CNTNAP5 ABCA1 TAFA3 SLAMF9 NAPB FAM169A MYH4 NLRP4 ZBED8 GPR142 KATNA1 DHX57 SMARCE1 S1PR3 ZDHHC8 METTL25B

Column: 41598_2025_20489_MOESM1_ESM.pdf-387-SNORA7B
Genes (23): MPL CD1C NEFH TACR3 TIGD2 HEPH ETS1 KRABD4 GNA14 RMI1 DHFR SGCG ACTBL2 STXBP5L LRTOMT ARHGEF1 FOXF2 SEL1L2 BBS4 AGO3 HCFC1 RFFL MEIOC

Column: 41598_2025_20489_MOESM1_ESM.pdf-388-CDK12
Genes (27): KBTBD11 TSPOAP1 RHEX MRPL45 PEG10 TTLL3 CNTFR ANKLE2 NSUN4 ADCY1 NHLH2 STS SLC38A9 PCDH10 CADM3 PCDHB13 CYP39A1 DENND4B EGLN1 IL17B SCML2 ETFRF1 TEKTIP1 CABYR COX7A1 MTMR11 SPART

Column: 41598_2025_20489_MOESM1_ESM.pdf-389-MYCN
Genes (28): CACUL1 SCGB2B2 STEAP3 LRRTM4 VTI1A SV2A LYRM1 SERINC3 MUCL1 HDAC7 MRPS35 KDM8 RXRB NGF CALHM4 GFRAL NLE1 SMU1 BANF2 FAABTP QRSL1 HPS4 AQP5 PLA2G2A SDCBP TRPM4 PPP1R3E GYPE

Column: 41598_2025_20489_MOESM1_ESM.pdf-390-ZBTB46
Genes (28): B4GALT5 DTNA MMP20 LRRTM3 TAS2R8 PDZD4 POLD3 SERPINF1 ZCCHC13 DUSP22 SERPINB1 RNF123 ARL17B SFMBT1 SSC5D MFGE8 RRP1B PHACTR1 HNRNPA0 GPR37 EFCAB7 CLEC2L PTCHD4 ATRNL1 POTED SLC2A9 NUTM2G ZNF79

Column: 41598_2025_20489_MOESM1_ESM.pdf-391-SENP8
Genes (28): SOHLH2 OBP2A ADIG OR2L8 TRMT1L RPSA SLC9C1 NAGS JHY SMAD6 C12orf76 ZNF766 PPA2 LRG1 DHH ABRAXAS2 FNDC3B ARG2 ALKAL1 OXCT2 PRR27 FGGY TMEM213 BET1 GNRH1 FASN ZNF492 TCERG1L

Column: 41598_2025_20489_MOESM1_ESM.pdf-392-CYP1A2
Genes (28): NODAL TOB1 CSMD2 TP53TG5 UBA5 TREH SSH3 ZNF219 PRL RSU1 AADACL4 OPN1SW CELF5 TMEM154 WDR12 ZNF385D RHOT1 IL6R CST2 MFN1 ELF5 TPPP HOXB1 TTLL1 COL4A1 HIC1 SIKE1 OR5P3

Column: 41598_2025_20489_MOESM1_ESM.pdf-393-DCTN6
Genes (28): TM4SF20 SYT1 ULBP3 KCNJ11 CA4 VWC2 OR2T4 MMP2 NPFFR2 PROM2 CFAP300 HSD17B2 REEP3 SLITRK1 PIK3IP1 CCDC190 CXCL8 CNGA4 NEK6 EFS CPLANE2 ZNF878 SLC34A2 H1-7 SCAP SLC22A11 DYNC1LI2 LDLRAD2

Column: 41598_2025_20489_MOESM1_ESM.pdf-394-NRARP
Genes (27): SLC5A2 CHP2 POM121L2 C6orf118 ETFBKMT CD34 CFAP206 GFPT1 SUPT16H AMER1 EMP2 ENPP6 PRPF18 GALNT3 SP9 FUBP1 SH3BP5 ACSM4 OR2T5 KRT40 ICA1 ISOC1 SYCP2 DESI2 BOK TAC4 ZSWIM4

Column: 41598_2025_20489_MOESM1_ESM.pdf-395-C9orf170
Genes (26): C1QTNF4 ZNF250 NRXN2 PAX1 LTBP3 FAM162B PGC PDGFRL ANKRD11 MAP2 SS18L1 ZNF273 ZFP36 NUDCD3 SBSPON SPATA31C1 BAP1 PADI2 GPR39 CDH2 AKAP1 DIO2 ADCY10 NDP ZBTB7A DDX47

Column: 41598_2025_20489_MOESM1_ESM.pdf-396-MYST2
Genes (28): ENPEP LIPG SPATA31G1 DMRTC1 ATOH8 MED9 SBK1 KIAA0408 KLK5 SLC22A5 NDUFA10 HPN CPXM1 KHNYN C4BPA RBM6 LIN54 UBFD1 KIZ ZNF684 ZER1 AP1S3 OR8S1 PCSK9 DLG4 LRRC36 GJA3 MFAP5

Column: 41598_2025_20489_MOESM1_ESM.pdf-397-DLD
Genes (27): CNNM4 NUDT15 NUP188 LRRC43 SCP2D1 NAP1L5 GALR1 ZFAND1 CHN2 NOC3L SELENON CCDC68 FXYD6 SNX14 MLPH MTCL1 VWF AGBL3 LCE1C MTFR1L RHOU PAPOLB JARID2 TMED5 TANC2 NDE1 RNF14

Column: 41598_2025_20489_MOESM1_ESM.pdf-398-C6orf195
Genes (29): DDX20 OLFML1 ASPG OR6N1 TCF7L1 GAD1 DYRK2 UBA2 ITPRIPL1 PCDHAC2 PPP1R14C C6orf163 FZD6 TRIM56 S100B NUDT17 ASAH2B ANTXRL FBXW12 WNT11 DNAJC25 KRT32 TMED8 ELFN1 SULT1C3 TTC22 AMIGO2 EPRS1 CMPK1

Column: 41598_2025_20489_MOESM1_ESM.pdf-399-SELP
Genes (26): RPS5 KLHL41 INPP5A NXF1 MGRN1 TULP1 PDPN SLC35G1 TDG SEMA5B HNRNPDL KIF12 SLU7 AP2B1 SLC6A11 RBM18 S1PR3 PHTF2 NR4A1 FAM234B EID1 CHRNA3 SYT14 PCDHA11 GDF1 TMEM68

Column: 41598_2025_20489_MOESM1_ESM.pdf-400-DCDC2
Genes (29): KRT16 TSC22D3 CXCL2 CCDC73 CDH4 SCARF2 ELOA2 SPATA1 MTMR7 KRT6B MS4A7 SYNGR1 VAMP2 TUFT1 CLINT1 CDC20B PPRC1 LIPK OR6A2 GSKIP VIP ABCC11 IL5RA TDP1 CYP2C8 CYP1B1 ZNF490 ETNPPL POMT2

Column: 41598_2025_20489_MOESM1_ESM.pdf-401-CLIC5
Genes (26): ZNF835 RPS24 IP6K2 ARL1 UBQLN1 RNF103 IRX4 ZNF853 TRPS1 ADARB2 PTK7 TEX10 PPP2R5A PTHLH ADH4 DAZAP2 KCNT2 ZNF681 MYEF2 ANKRD53 ASB15 PHKA1 ZP2 ZNF3 FBN3 PUS3

Column: 41598_2025_20489_MOESM1_ESM.pdf-402-NUDT16
Genes (28): SRP72 TMEFF1 YWHAE RNF43 CYP2A6 HINFP MAGEC1 GALNT6 OSBPL5 RHOV GCM2 LDB3 NEURL4 CEP164 F2RL1 CBLN2 PTPN23 COL6A6 ANO4 PCDHB9 PIK3CB GAB4 SEBOX PITX2 HUS1 DSG4 KLK7 CYP2A7

Column: 41598_2025_20489_MOESM1_ESM.pdf-403-STBD1
Genes (26): RAB15 GSN LCN8 NFATC1 MLF1 NT5C2 ZNF830 PLD1 ESAM PUM3 MLLT1 HSFX2 GDPD1 FER1L6 F10 NOD1 PLAGL2 SH2B1 RTN4RL2 PTF1A ZNF257 KLLN TRPV6 KICS2 KCNMB1 VIPR2

Column: 41598_2025_20489_MOESM1_ESM.pdf-404-CILP2
Genes (32): PHF13 PCLO CCDC88C SPMIP8 CSNK1A1 PPARGC1A GLOD4 C1orf116 PDGFA ADCY4 ZNF266 SLC22A3 AS3MT TTC29 SMIM8 USP26 SGCZ TAS2R43 TUB GRK4 SULF1 BMF C1QTNF6 RAP1GAP NES CISH CDKN1B ZW10 HSPA13 LGALS7B ASNSD1 TRPM3

Column: 41598_2025_20489_MOESM1_ESM.pdf-405-FAM70A
Genes (31): HSPA4L ART5 AP4E1 SMOC2 SREBF2 HBB TTLL9 WDCP CCDC71 GLRA3 C19orf44 OPRD1 MC3R KRT74 TBX19 LIAS STRIP1 METTL3 KIF3B TBP SOX21 OR5K1 DUOXA2 ALDOB HK2 DNAAF4 ICAM5 LRRC7 SLC16A1 RABGAP1 MCAM

Column: 41598_2025_20489_MOESM1_ESM.pdf-406-LACRT
Genes (29): NPAS4 RS1 TRAPPC13 APOB MDFI CES1 VPS11 MS4A14 WFIKKN2 ZMAT4 FAM180B ZSCAN18 NLRP14 DACH1 MAGI2 ZNF365 DAB1 CBARP HIGD1B SPTLC3 HELQ FBXL14 SMO ADRA1D TTC39C SPIRE1 GOLGA3 ZFYVE26 PENK
